Gene lists read by software from the paper's tables and supplementary files (Rummagene). Names were converted to human gene symbols, whatever the organism studied; row order is not kept.

Genes (305): NFIX, KLF13, SOX10, FOXP1, POU6F2, NFYB, NFATC2, FOXC2, NEUROG2, USF1, ELF4, FOXO6, SP8, CTCFL, KLF4, RAX, TEAD3, FOXL1, FEV, PAX4, KLF14, ZNF740, GATA2, MSX1, HSF1, MAFK, MEIS1, ETS1, SP3, NR3C2, IRF3, JUN, HSF4, VAX1, KLF9, YY1, SOX15, NRF1, TEAD1, TP63, GMEB2, EVX1, ERG, ELK3, PRRX1, NR4A2, ONECUT2, HNF1A, JDP2, BHLHE22, RXRB, POU3F4, HOXA10, FOS, MEIS3, NFE2, RUNX3, SPI1, ALX3, POU3F3, PBX1, MYBL2, TCF7L1, ZNF282, ZEB1, FOXD1, RFX3, TEAD2, MYC, POU4F1, NFIL3, SOX4, TFCP2, MEOX1, RELB, MAX, HOXD13, MGA, FOSL2, TBX4, BHLHE40, HNF1B, MITF, HOXA2, MEF2D, MLXIPL, IRF1, GATA6, SIX2, RHOXF1, LBX2, ASCL1, EN2, NFIC, NKX2-3, ZBTB18, OLIG2, ZNF354C, NKX3-2, THAP1, TCF3, ETV3, OLIG1, RUNX1, REST, MAFF, ONECUT1, TFAP4, SOX9, MYCN, PAX1, ETV4, CEBPE, JUND, MLX, ETV1, MYF6, CDX2, PLAG1, ZBTB7B, ZNF410, PBX3, ONECUT3, MEF2A, NHLH1, RFX5, GLIS2, BACH2, CREB1, NFKB2, MEIS2, SOX21, SRF, EOMES, LHX2, VSX1, TFEC, POU3F1, BCL6B, E2F7, RREB1, DMRT3, NR2C2, PROP1, EGR1, MIXL1, ZBTB7A, MXI1, TFDP1, INSM1, ZBTB33, EHF, FOXB1, HOXB2, ELF1, EGR3, ZNF143, NFYA, PHOX2A, TCF4, SRY, ISX, SCRT1, HESX1, DLX6, ETV6, LBX1, HOXC10, RAX2, SHOX, E2F4, XBP1, GLI2, FOXP3, POU6F1, MAFG, CREB3L1, GRHL2, BHLHE41, TGIF2, MEF2B, NFKB1, BSX, SP2, HOXD11, NKX6-1, ZIC1, ZNF263, SPDEF, ISL2, TFAP2B, VSX2, ERF, RFX4, ZBTB7C, KLF16, EMX1, RFX2, SOX13, ZIC3, RXRG, GLIS3, VAX2, IRF7, JUNB, CEBPA, TFEB, SP4, HEY2, HIF1A, EGR4, LIN54, PKNOX2, ZIC4, FOXI1, NFIA, GLIS1, KLF5, MEF2C, ELF3, PBX2, SP1, POU1F1, NFAT5, RARA, BATF3, ZSCAN4, GSX2, MSX2, GSX1, POU4F2, LMX1B, CTCF, FLI1, POU2F2, TFAP2A, POU5F1, NFATC3, CDX1, EN1, FOXO4, HINFP, CEBPB, TBX1, OTX1, USF2, POU2F1, NEUROD2, ELK4, NRL, GATA5, ATF7, HOXB3, NOTO, LHX9, TCF7L2, TFE3, UNCX, NKX6-2, GBX1, SPIB, HOXD12, GBX2, ELK1, FOSL1, ETV5, LMX1A, MNX1, GCM2, ESX1, PAX5, CENPB, IRF9, HSF2, GATA3, HEY1, OLIG3, TBX15, MZF1, TBP, NFATC1, NR3C1, LHX6, POU4F3, POU3F2, PRDM1, FOXH1, FOXA1, TFAP2C, SCRT2, VDR, ELF5, HES7, FOXD2, E2F6, POU5F1B, SPIC, EGR2, PDX1, MNT, BARX1, IRF2, EMX2, TBX5, CREB3
Column: 41467_2021_27206_MOESM6_ESM.xlsx-Suppl_Table_4-Supplementary_Dataset_4_scATAC-seq_TF_cluster_markers_of_HSCs_from_G0_and_G5_G6_mice
Caption: for transposase-accessible chromatin and high-throughput sequencing (scATAC-seq) to profile the chromatin accessibility landscape in Lin−Sca1+cKit+Cd3**4**  Dataset 4

Genes (405): OTX2, MAFF, ATF7, MSX2, FOS, STAT3, RXRG, DLX6, NFATC1, BATF3, ETS1, ONECUT2, ZBTB7A, SREBF2, NRF1, EGR1, FOXC1, ASCL1, OLIG3, MLXIPL, TEAD1, E2F4, LMX1B, HSF4, TGIF2, CREB1, HNF1A, ELF3, OTX1, ZNF354C, FOXK2, HOXB3, RORA, REST, CREB3L1, ALX3, CUX2, RFX2, GLIS2, NR2F1, VAX1, HOXC10, TFAP2A, HOXD11, HOXA13, E2F7, GATA5, IRF4, RAX, HNF1B, MSC, PRRX1, CUX1, TBX21, ZBTB18, FOXF2, GRHL2, PRDM1, FOXA1, GCM1, UNCX, VAX2, MNT, STAT1, MITF, RFX5, TEF, CEBPE, IRF7, IRF2, CLOCK, KLF16, TBX4, CDX1, PAX5, TGIF1, BARHL2, POU6F1, SREBF1, NR4A2, PBX2, CTCFL, NKX3-2, ETV3, MEIS2, ONECUT1, LBX1, MYF6, MEF2D, MYBL2, POU4F1, MLX, PAX1, FOXO6, POU2F2, RUNX1, NR3C1, ELK4, GSX2, HLTF, PKNOX1, MAFK, MYC, SP2, HEY1, TFEC, XBP1, HNF4G, FIGLA, NKX6-2, PROP1, TBP, TCF3, ELK3, FOSL1, EHF, NFAT5, SOX21, MXI1, ZNF740, JDP2, LHX2, SIX1, ZIC4, NFE2, TBX15, CREB3, TEAD4, HINFP, CDX2, GCM2, IRF9, NFATC2, PBX3, PITX3, HSF1, MTF1, NFKB2, LIN54, GATA2, BHLHE40, ATF4, VSX1, CEBPA, IRF3, POU5F1, NOTO, GSC, HES7, DBP, SRF, KLF9, BHLHE22, EVX1, HOXD13, SOX15, CEBPG, ZNF24, ETV1, ELF5, POU5F1B, FOXC2, TBXT, BHLHE23, REL, HEY2, TFAP4, EMX1, EGR2, USF2, VSX2, IRF8, OLIG2, ISX, PAX4, POU6F2, MYBL1, SCRT1, FOXO3, DUX4, E2F8, NKX2-3, KLF5, ZSCAN4, SP8, HMBOX1, FOXD2, SCRT2, ZIC1, ZEB1, ELF4, RELB, BACH2, SPIB, INSM1, GATA6, JUN, FOXO4, GLIS3, ETV2, PKNOX2, NEUROG2, HES5, ZIC3, SIX2, ID4, MEOX1, EGR4, POU4F3, PROX1, ZBTB7C, NHLH1, PDX1, ETV5, IRF1, RORB, RBPJ, GSC2, HIC2, TBR1, TCF7L1, MZF1, KLF4, PAX7, HSF2, POU3F1, TFAP2B, PPARG, MGA, JUNB, ESR1, BHLHE41, TBX1, JUND, CTCF, NFIA, POU1F1, EBF1, GBX1, POU2F1, SPIC, TBX20, NFKB1, YY1, ESRRB, TP73, POU4F2, E2F2, ZNF263, ZBTB7B, E2F3, PBX1, SP4, TFAP2C, POU3F3, CENPB, MAFG, LHX6, FEV, MSX1, FOXP3, VDR, TWIST1, LMX1A, MEIS3, ELK1, SOX4, HESX1, SP1, NRL, EN2, NEUROD1, DUXA, FOXP2, TCF4, SNAI2, CEBPD, HOXC13, NR1H4, NFYB, GATA3, RORC, GMEB2, SPI1, PHOX2A, NFYA, ONECUT3, MIXL1, HIF1A, GRHL1, HOXD12, VENTX, FOXG1, EOMES, SOX9, EGR3, FOXH1, NFIC, TCF7L2, GLIS1, SOX13, MEF2B, NEUROD2, E2F1, SRY, POU3F2, TEAD2, TBX5, SPDEF, CEBPB, MEF2C, BSX, ZNF384, RARA, POU3F4, EN1, TFE3, HOXA10, TBX19, FOXP1, USF1, TFEB, DMRT3, FOXK1, FOXI1, ETV6, NFIL3, RREB1, TP53, BARX1, MAX, ERF, GSX1, PLAG1, FOXD1, MYB, RUNX2, EVX2, MEF2A, RXRB, SOX8, FLI1, TBX2, NKX6-1, ISL2, SP3, HOXB13, KLF13, HOXA2, BCL6B, RUNX3, FOXB1, NR2C2, NFATC3, NR2F2, ESR2, MEIS1, E2F6, RELA, SHOX, ERG, GLI2, IRF5, SMAD3, KLF14, YY2, OLIG1, MEOX2, MNX1, RFX3, NR4A1, ZNF143, FOSL2, HOXA5, LEF1, ETV4, EMX2, NKX2-8, RHOXF1, ESX1, ELF1, LBX2, LHX9, TEAD3, HOXC12, NR3C2, GBX2, HLF, ZNF410, RFX4, ZNF282, SOX10, HOXB2, PAX9, TFDP1, TP63, PAX3, FOXL1, THAP1, MYCN, ZBTB33, NFIX, ZBED1, TFCP2, RAX2
Column: 41467_2021_27206_MOESM14_ESM.xlsx-Suppl_Table_12-Supplementary_Dataset_12_scATAC-seq_TF_cluster_markers_of_HSPCs_from_one_HD_and_one_TERT-mutant_patient
Caption: the TF binding sites in the open chromatin peaks (Fig. 5c and Supplementary Fig. **12**)  Dataset 12

Genes (692): PRKAR2B, YPEL2, SETD4, ADAMTS9, SCARB1, ST8SIA4, ALDH3B2, CALN1, HAS2, CYTIP, EXOC1, INSIG1, PIEZO2, RAPGEF5, AHNAK, ECHDC3, MECOM, ABCC3, DUX4, CCDC88C, RPN1, PDK1, TENT5C, SPATA16, PPM1K, MEIS1, SGPP2, PPP2R2C, FCGR1A, PRKG1, RAMP1, CD164, GYPE, MACROD2, DEFA5, ZBTB16, PLXND1, CPPED1, NMUR1, NFIA, PLA2G4A, SDK2, SH3BP4, XXYLT1, DACT1, WFIKKN2, GCH1, ITGA6, SYNJ2, CAMTA1, SLC30A1, CMTM8, FFAR2, BTN3A1, AACS, LMNTD1, TRHR, C16orf78, ASB4, RAB10, TNFAIP8, PTP4A3, GRIA1, TOX, TLE1, GLRA2, RIN2, ITGB2, RNLS, SPAAR, CD180, USP9X, ABL1, BTNL2, RASAL3, HS6ST1, SMARCA4, PSMG1, TENM2, TBC1D30, MYBPC1, PHLDB2, ETV6, MS4A2, TMEM217, PROCR, METTL22, ABCA9, PMEPA1, CBFB, MBNL1, CLYBL, PLCXD1, KBTBD2, ADAM7, STARD13, GALNT15, ARHGAP25, ISG20, PPP1R2C, CRADD, RABGAP1, LRRC37A, MYT1L, PRKCB, SCARB2, GEM, NALF1, HTR4, HTR2A, EPB41L3, PLEKHG6, SYT6, TNFSF4, FBL, SERPINB6, ALDH1A1, SAMSN1, FCRL5, NRSN1, LEP, PTGDR2, CPEB4, RCBTB2, CPLANE2, TNFRSF11A, SCNN1A, NEGR1, DNAH8, TARS1, RASSF9, PDE1A, SAMD13, GFOD1, GCNT1, SEL1L, CEACAM21, PHGDH, SOCS3, MBD5, EDARADD, IL12A, SEMA4A, PWWP2B, CHD4, APOL4, CRYBA4, CCDC175, ELMO1, SORL1, ZNF311, TMED7, AGR3, HMX1, SMAD2, LRBA, SLC14A2, STEAP1B, SLC4A7, GALNT13, SPATA19, ME1, FBXL17, CC2D2B, TFAP2A, CHST11, IFNE, BEND7, POU2AF1, RPL3, STRA8, FOXO1, SAXO6, TCF4, SEMA6A, C1orf21, NPLOC4, ITGB8, TNFSF10, GRK6, NME7, CCL3L3, FAT4, EXOC3L2, CDK15, DLGAP2, SLC27A1, SLC25A28, TBC1D28, NKG7, CASP4, DOCK4, MIER3, NUTM2B, ITGA9, CLDN12, RPIA, LRP2BP, ATP6V1C1, RASGEF1B, TRAF3IP2, AP2A2, RYBP, SLC8A1, TIE1, TTLL8, TDRD15, GAS7, ENPP6, RNF19A, OR1R1, C2orf76, KCNAB3, PGRMC1, IRF2BP2, TMEM18, CDKN2AIP, EPDR1, SEMA5A, MBOAT4, PRDM16, CABIN1, TIPE3, MAP3K5, SORT1, GRHL2, ACKR3, HEY1, ZFHX3, HACD1, CDH7, LAMA5, MCFD2, CCDC68, IL12RB1, MYO16, CSF3R, PIK3R1, TENT5A, NRIP1, TSEN15, SPRY1, MCF2L, PARP16, TH, STYK1, COL16A1, HSPB1, TNK2, SCAMP2, TNS3, TRIM47, AZIN1, HLF, PARN, HMGA2, NFIX, CFAP210, ARID5B, MFSD2A, RASAL2, TPSAB1, GPAT3, AVP, KAZALD1, RECK, RPS6KA4, COBLL1, RCBTB1, CCSER2, TOB1, GPC5, PCDH9, ADM, QTMAN, ZNF195, ABT1, CD47, NFE2L3, RBMX, TVP23A, CDK6, NFATC2, ABCG2, ARHGAP26, UTP14A, CLMN, MACROH2A1, SGO1, LDB2, ACKR5, INCENP, TRANK1, ZSCAN2, NLRC5, PRDM7, SLC36A3, PALLD, ALOX12, ATG4C, CNTNAP2, EFR3A, G6PC2, CLXN, AKAP7, HAAO, SEL1L3, FZD6, FUT8, PRDM11, MDGA2, LAMA3, SLC35G5, DTHD1, PAX3, DHH, ZNF692, PLEKHF1, ADARB2, TNFRSF8, HLA-DOA, ILDR1, CLEC4G, WDR38, GRIN2A, PRNP, TSPAN9, RGS18, TRPS1, WWOX, FAM89A, FAM174B, OR13G1, BTG3, JAKMIP2, RHOH, ABCC5, WBP1L, PDZD2, KRABD3, DRC11, RAD54L2, CAPZA2, PARP8, SETMAR, CAP1, FLI1, PRKCH, TNIK, SHQ1, ST6GALNAC3, ZBTB46, RPH3AL, GRIN3A, VEGFC, AQP1, IL33R, GPR88, INPP4B, ST8SIA6, CHD1, NBPF26, H2BC13, SOCS2, PICALM, DYRK1A, PDE7B, ARID1B, LRRC4C, WAPL, PTPN18, RPS11, MEF2C, PAPPA, FHIP2A, ZNF682, GRID1, FFAR4, IGSF10, RBM47, SPOCK1, RPS6KA1, ESYT3, UNC93B1, RYR1, ACSL1, LMO2, MNT, RLN3, KMO, PRKX, PTGS1, STMND1, TAF12, USP17L30, HDAC9, NCAPG2, NECAP2, C1QTNF4, TBL1XR1, DLG2, SKAP2, TIAM2, TM7SF3, TMEM64, CFAP161, UBL3, HMGA1, ZEB2, TMCO5A, CP, SUPT3H, MYCN, PPP1R3B, IGSF9B, AP3B2, ENOX1, INHBA, SNTB1, ZBTB20, IMMP2L, HOOK3, BAALC, SPMIP7, RANBP9, ZMIZ2, TRPM4, ZNF133, PRKN, SIX2, MEST, ZNF217, ARHGAP22, SLFN11, EPGN, BEGAIN, KIAA2013, HAPLN3, PDCD1LG2, SNED1, PTPRU, RGS2, PHC2, SLURP1, MX2, H1-7, TRAPPC9, FLT1, PRR33, PLEKHG4B, PLAT, TAOK3, SRC, VWA3B, PRR16, MAP3K9, PBX1, C21orf91, NBPF11, EOMES, KIF26B, SIRPB2, LHX2, CTNND2, IFNL3, ZSCAN30, CAVIN4, ABLIM3, CNST, MYO10, CCDC71L, OR4D1, STXBP4, JUN, LRMDA, TEKT1, PRKCE, AK4, AOPEP, JARID2, SLC15A2, KLHL35, TMEM108, PSAT1, ST6GAL2, NFAM1, C7orf25, AEBP2, CCS, SNX29, TSPAN2, CAPN8, SLCO4A1, CCDC188, KTN1, DNAJC11, GRB14, PNLIPRP1, VDR, APCDD1, MCOLN1, CTSC, ABCB5, SYNE1, DCDC2C, TAGAP, BMP2, TRABD2A, ANXA1, NRXN1, MS4A6A, EAPP, BAG3, OPA1, MGAT5, SLC9A9, IZUMO2, BACH2, RANBP6, ZNF771, EDAR, ENPEP, KALRN, ZC3H12C, ARRDC4, IL2RA, KAT6B, RIPOR2, TMEM238L, HTRA3, MAN2A1, FZD7, MAML2, FGFBP3, DNAH5, PHLPP1, ZNF609, ZMAT4, B4GALT5, SCN4A, PEBP4, ADNP2, NUP42, ZNF804B, CD44, TPPP, NKAIN2, AASS, SLC38A2, GORAB, HACD2, SCIN, PRSS38, AKR1B15, ENPP2, KLHL29, GJA5, ARGLU1, NOTCH3, PDE8A, SGIP1, SH3GL3, TNKS, UNC13C, PPIAL4G, HHAT, ALLC, CDH2, DNASE2B, KIT, CROCC, FCER2, PTPRE, RAB37, ZNF423, TXLNB, MAF, BSX, FAR2, MSMB, STON2, MN1, GALNT1, CDA, SRGN, NOAZFP, LY86, INSIG2, HNMT, SLC35D4, SOX4, TRAF5, KLF10, TEX44, ENPP7, SYT1, CGGBP1, GUCY2D, AGA, CPN2, A2M, STXBP5, SPMIP2, IL1R1, SCYL1, PECAM1, FOXD4L1, SRBD1, FOXD2, CXCR4, EEPD1, SFSWAP, GCNT2, SLC22A14, KRT78, FBXO47, TFPI, GTF3C1, RIN3, TMEM107, PAK3, SMYD3, TUBB2A, ZBTB10, CFAP44, ARHGEF38, ZNF236, ANO2, SLC1A4, ZC3H12D, PHF11, DACH1, CRLF2, SMLR1, VIPR2, GUCY1A1, SNX10, PDZRN4, SLC12A3, MAP3K7, FBRSL1, MCM10, LIPC, KANK1, ARC, PTDSS1, ZBTB38, LYST, SIRT4, H3-7, CRMP1, FSCN1, COBL, ZFAND5, CEACAM20, CSRP1, PRTFDC1, GRAPL, DAP, FOXI2, ZNF777, CDH5, GBP6, TMEFF2, LPAR3, FAM90A26, ANKRD33B, TRIM44, CD74, SERBP1, SLCO3A1, RNASE3, RPEL1, WNT9A, PARP15, PFKFB3, CNN3, RPS6KA5, LYZL1, EGLN3, NCOA7, DEFB129, GPR132, OR2AG2, SH2D4B, AQP12A, FREM1, RYR3, MYOC, EMB, TRPV2, CAPN9
Column: 41467_2021_27206_MOESM17_ESM.xlsx-Suppl_Table_15-Unnamed_6
Caption: of genes involved in hemostasis (Fig. 5d, Supplementary Fig. 12b, and Supplementary Dataset 14, **15**)  Dataset 15

Genes (731): TIPE2, RAB38, MRPS18B, FEZ2, SPN, COMMD1, FLI1, SPOP, ARL6IP5, CRHBP, SERBP1, TUBB, RASSF9, EMP1, F8A1, CYBC1, NUCKS1, PAPSS1, LCP2, IL1B, MT-CO2, ALDH9A1, CALM2, ITGA6, N4BP2L2, MYC, GSTM5, KRCC1, CLEC9A, ECH1, RGS18, ECI2, HLA-DQB1, AFTPH, SAT2, RAB27B, PRKACB, HSD17B12, SPCS2, MITD1, CD40, DMKN, NOB1, SRGN, MEF2C, LETMD1, CAVIN2, NT5C3A, CMAS, SNCA, EIF1AY, MTF2, HOXA7, RSBN1L, JAML, ATP1B1, CCT5, GIMAP2, IL18, PURA, COMMD10, CIAO2B, RNH1, DYNLL1, MRPL32, PRIM1, GFI1B, MRPS14, CALM1, TTC1, CFH, EID1, RBPMS, MRPL16, ITGA4, SDF2, HSBP1, SNRPD3, DDRGK1, SRSF6, CLNS1A, PPIE, C16orf54, TMSB4X, ZFAND1, ABHD10, DYNC1I2, ZNF146, SELENOM, S100A10, ARF4, PPP1R15A, TNFAIP8, CEP70, SKP1, CMTM8, CD53, GCA, PSMB9, MGST3, MRFAP1, PDHB, H2AX, CARD16, SDHD, PDCD6, GIMAP7, MRPL58, DHRS4L2, TUBB4B, MAT2A, SELP, HNRNPD, PRDX3, DNAJC15, CBR1, UNC50, SULT1C4, PLRG1, ING4, TMCO1, DRAM1, MRPL39, SRSF1, HEBP1, ATP6V0E1, IMMP2L, IFT25, SQOR, TGFB1I1, NAA20, BST2, CDH7, MLLT3, RGS19, ZNF706, WASHC4, C14orf119, KCNN4, EGFL7, WSB1, LARP7, CDKN2AIP, NDUFAF3, SNRPN, STOM, AHSA1, IKBIP, MBD4, DHRS7, DIMT1, OAZ1, MRPL34, HIKESHI, EMP3, POLR2K, ALDH1A1, SON, UBE2R2, LACTB2, TNFSF10, FAM110A, MRPL51, MYL12A, ANXA3, TTLL7, VIM, MYCT1, ESD, PDCD10, DAPP1, FOS, CLIC1, UQCR10, PCBP1, GABARAPL2, CYB5B, GLOD4, LBR, GUCY1B1, PBDC1, HLA-DRB5, ATRAID, STARD3NL, TXNDC17, MAGED2, GNAI1, PTPN6, CD9, IFITM2, KANK1, PCDH17, BRD8, VAMP8, SP100, MRPS21, GNL3, TIMP1, CCT8, RAPGEF2, PSMB5, ARGLU1, RHOG, PSMA5, EMC2, FUCA1, PNMA1, CPPED1, CWC22, DNAJC17, SVIP, ANXA5, APOL3, MRPL52, TRIP6, MESD, KIF2A, MRPL27, HSPE1, ARHGAP15, TNFSF12, OCIAD2, GAPT, SUCLG2, FGFR1OP2, KRT18, RAC2, ATP5MF, SCN9A, BEX3, NOC3L, DNAJA1, CDK4, PLCG2, COPS6, GMPR2, SERPINB6, HLA-DRA, TMEM223, MRPL20, MRPS6, FARSA, AKR1C3, MTIF3, TPST2, CXCL8, TUBA4A, DUSP6, MRPS28, MPV17L2, ZFPM1, PGK1, MRPL50, CFL1, CMC1, TCEAL2, WDR74, ECHS1, NDUFA8, PTGER4, VPS25, COA4, RABGAP1, CYSLTR1, CCT3, WDR83OS, RARS2, SELENOF, ECHDC1, ARL6IP6, RTL8A, ICAM2, PPIL3, TAB2, TAOK3, TFEC, SKAP1, XRCC5, ASF1A, SYPL1, STAG2, HEMGN, HLA-DPB1, POLR3K, S100A11, CLTA, TRIM22, PLEK, DGUOK, HOXA5, FTL, MGAT1, CD151, ATP6V1E1, CHMP5, SELENOH, CLINT1, TALDO1, MECOM, BLVRB, MTRFR, SNRNP40, PDZK1IP1, CD63, HLF, LTAP1, C11orf68, LIMCH1, PHF23, RCHY1, MT-ND5, GGPS1, OCIAD1, EGLN3, EMG1, RNASET2, DIRAS3, MBP, SUSD3, IL16, BRD2, XBP1, ZNF302, HDDC3, MRPS18C, RAB10, MRPL17, FAM241A, FMC1, DAD1, DENND2D, TESPA1, CCM2, GIMAP1, ZEB2, MRTO4, GATA2, TNFRSF1A, H2AC6, MRPL46, GSTO1, RPAP3, STIP1, POLK, MEPCE, ITM2B, CDIPT, NDN, IFI27L2, COQ5, SLC16A7, HSPA1A, SMIM30, WBP2, CHCHD1, TMEM92, NOP56, EVA1B, EIF4A2, MICOS10, CD44, RPL36AL, SCG5, HNMT, VCF1, CD58, CDK2AP2, SSBP2, CYBRD1, TMEM208, CD37, COA3, VAMP5, SRSF8, TRMT112, MMRN1, NDUFB1, SENP7, LY6E, MGST1, MED31, EVI2B, THAP11, FXYD6, PCMT1, TSPO, EXOSC4, PYCR2, GUCY1A1, HNRNPF, OST4, PREX2, COMMD5, MRPL18, TXNIP, DUSP1, SYNRG, HSPD1, SLIRP, RPL41, MRPL40, CCDC90B, PHB1, ACTR3, LAMTOR5, GHITM, NUDT6, TMEM59, NPAT, TMBIM4, PCMTD1, MGST2, NKX2-3, C1orf216, TPI1, LRBA, YWHAE, RPS27, CXCL3, CLDN15, ARV1, LEO1, PRKAG1, HLA-DMA, GLRX, WASHC1, NDUFAF2, MRNIP, LSM6, ZC3H13, HNRNPA2B1, METTL23, BEX5, F2RL1, PTGES3, RBX1, UXS1, LAMTOR1, ZFP36L2, SRP9, ENPP2, ARPC5, NDUFB3, THRAP3, ARMCX1, WASHC3, PYCARD, PSMB10, MYL9, ANXA7, NBN, SMIM15, TM2D3, GSTM3, CALHM6, ORMDL2, JKAMP, OBI1, CNBP, FCER1A, ATP5IF1, CUL1, EAF2, ERLIN1, RAB8B, DYNLRB1, RALA, HLA-DQA2, SRSF5, ERICH1, HSD17B4, MIS18A, S1PR4, RAB2A, VPS35, SUPT16H, STING1, ARRB1, GADD45GIP1, ACADM, SRI, PTPN7, SCOC, NTHL1, MFAP1, ACTB, BEX4, SERPINB1, HSPA8, CCS, SLC39A3, CTSS, JAGN1, ZSCAN18, PPP1R10, ADH5, RTN4, CAVIN1, PRMT2, IMP3, IFI35, DARS1, ISCU, ZNF638, ARLN, PTGS1, BCAP31, MRPL33, SPART, PIM1, S100A4, SAMD9, PRR16, SLC25A3, SOCS2, KLF2, PTPRC, TRIM4, SQSTM1, SLC39A1, RNF2, TRIP11, FAIM, ERG, CD300A, UTP6, CAP1, MRPS33, KATNBL1, MORF4L1, INKA1, HSPB1, TSPYL1, ARL3, PIN4, ARL6IP1, DLK1, COPB2, TEX264, LIMS1, SELENOP, LYSMD2, CCT6A, RAP1B, PSMG1, DDX17, ZNF503, RNF181, PSIP1, HLA-DPA1, EIF5, TMEM50B, PCID2, C11orf58, TOMM7, SFT2D1, CD74, PLSCR1, CCNDBP1, SRSF7, EMB, PSMB8, POLR2H, CST3, HPF1, CASP1, CARD8, NUP42, EIF4A3, BEX2, PHLDB2, TMEM107, BNIP3L, GASK1B, CD33, TMEM163, UBE2I, TMEM9B, MRPS7, COL9A2, TIMM8B, SNX2, SCARF1, ESAM, PARP4, PGAP4, GOPC, SERINC3, TXNDC9, SCAMP2, TMA16, CLU, NME3, ZCCHC17, MRPS31, KLHL3, PYGL, ANP32A, CETN3, CZIB, ZNRF1, LAIR1, COX17, ANP32B, EMCN, LMO2, SUCLG1, TCEAL1, TMEM101, RPF2, EIF2S1, MTLN, GTF2A2, HHEX, LYN, MRPS34, RHOA, GEMIN6, PPIA, GPN3, RPS27L, BOD1, MYB, CAPZB, NFE2L2, LXN, IFI16, SELENOW, MT-CYB, IRF2, LYL1, SYTL4, ABCB1, KBTBD3, YWHAB, ZFYVE21, ISCA2, SNX17, PRKDC, MRPL1, NSA2, TAGAP, PRDX1, BCL2A1, THYN1, TMEM109, MT-ND1, ALKBH3, CD164, TCEAL6, HINT1, GPAT3, LRIF1, GPANK1, SRSF3, FAM50B, MYL12B, DNAJC19, REXO2, TMBIM6, POLR1H, NFE2, PPIG, NRIP1, NCOA7, ATF1, OGFR, RAB34, HLA-E, CD82, PRPSAP2, NUDT16, HSPA1B, NDUFV2, CCDC42, MBNL1, RPA2, RPA3, TSPAN31, MAGEF1, SNAPIN, LYZ, RNF5, HLTF, GTF2H5, ETV5, ADSS2, PEX3, COX7C, DDX18, MT-CO1, HLA-DQA1, RHOH, SPINT1, DPY30, COMMD6, C1GALT1C1, NDUFC1, BANF1, SH3GL3, BTN3A2, SERP1, AK6, SUMO2, F2R, RNASEH2C, TCEAL9, CTSC, H2BC18, FANCL, ORAI1, GSDMD, MPHOSPH8, S100A6, EXOSC8, NMI, IQGAP2, HSP90AB1, AAMP, ANAPC16, RPS4Y1, DEMA1, TIMMDC1, RRAS, RIC3, DYRK4, CMSS1, MAD1L1, ACTL6A, PPIL1, VPS28
Column: 41467_2021_27206_MOESM20_ESM.xlsx-Figure_5-5b

Paper: PMC8617077
